Paper: PMC3334867
Source: Rummagene, which extracts columns of genes from supplementary tables. Genes are given as human symbols even where the study used another organism, and not in the table's order.

Column: v1.xml-TABLE_1-Gene
Genes (20): CYBB, GHR, IFNGR1, IFNGR2, IKBKG, IL10, IL11RA, IL12B, IL12RB1, IL17F, IL17RA, IL2RA, IL2RG, IL7R, IRF8, JAK3, STAT1, STAT3, STAT5B, TYK2
